Gene lists read by software from the paper's tables and supplementary files (Rummagene). Names were converted to human gene symbols, whatever the organism studied; row order is not kept.

Genes (99): ACP1 ACSL1 ACSL3 ADAR ADK ALDH1B1 ANKRD36C ANXA2 ARF1 ARHGDIA ASNS ATP5F1C BECN1 CAPN6 CD59 CHORDC1 COPB2 CROCC CTTN DDX6 DHX9 DNMT1 DPYSL2 EEF1G EIF3C EIF4G1 EIF5 EIF5B EPS8L1 FABP4 FADS2 FDPS FKBP3 FKBP4 FKBP8 GALK1 GLS GLUD2 GNA13 GOT1 GSPT2 HNRNPH3 HPRT1 HSD17B13 HSP90AB1 HSPA1A IMMT IMPDH2 L2HGDH LARS1 LMNB1 MAP4 MARCKSL1 MRPS7 MYH10 MYL6 NDRG1 NDUFS8 PABPC3 PCNA PFKL PFKM PGAM1 PHGDH PLIN2 PPP4R4 PRDX5 PRPS1 PTCD3 PYGM RANBP6 RBM17 RBM25 RDX RPF2 RPL21 RPL23A RPL35 RPL7 RPS11 S100A16 SAFB2 SAR1B SF3B5 SFXN1 SRP68 STK26 STON2 SYF2 TEX10 TFRC THEM6 THRAP3 TICRR TNPO1 TWF2 USP10 VAPB YEATS2
Column: JCMM-29-e70254.nxml-TABLE_1-Gene_ID

Paper: PMC11725179
